Gene lists read by software from the paper's tables and supplementary files (Rummagene). Names were converted to human gene symbols, whatever the organism studied; row order is not kept.

Genes (22): TRIO ITK PRKCA TLK1 MET MAP3K8 PRKCE RPS6KA3 CDK6 HIPK2 JAK1 FYN MAP4K5 LYN DGKA MAP4K4 STK4 MAPK7 EPHA4 KSR1 PIK3CD FLT1
Column: v1.xml-Table_1-Symbol

Paper: PMC4154991
